Paper: PMC7645070
Source: Rummagene, which extracts columns of genes from supplementary tables. Genes are given as human symbols even where the study used another organism, and not in the table's order.

Column: fonc-10-561341.nxml--Gene
Caption: and T790M were 0.91 and 0.35%, respectively in August 2017 after icotinib-resistance (Figure 2, **Table 1**)  Genetic mutations of multiple genetic testsEGFRMETTP53FGF23TMBMMRMSI
Genes (5): TP53, MET, FGF23, MRC1, EGFR
